Source: Rummagene, which extracts columns of genes from supplementary tables. Genes are given as human symbols even where the study used another organism, and not in the table's order.

Genes (18): AK7, ARHGAP11A, ASIC5, BDKRB2, FGA, FSTL5, GLRB, LSM5, MARCHF1, NPY1R, PDE1C, PLEK2, RALGAPA1, SERPINA1, SERPINA10, SYNE3, TBX20, VRK1
Column: 497TableS1.xlsx-Sheet1-Unnamed_4
Caption: Click here for additional data file

Paper: PMC5295596
